Gene lists read by software from the paper's tables and supplementary files (Rummagene). Names were converted to human gene symbols, whatever the organism studied; row order is not kept.

Genes (16): CHRNA1 CHRNA10 CHRNA2 CHRNA3 CHRNA4 CHRNA5 CHRNA6 CHRNA7 CHRNA9 CHRNB1 CHRNB2 CHRNB3 CHRNB4 CHRND CHRNE CHRNG
Column: v1.xml-TABLE_1-Receptor_NCBI

Paper: PMC2713585
